Paper: PMC12203935
Source: Rummagene, which extracts columns of genes from supplementary tables. Genes are given as human symbols even where the study used another organism, and not in the table's order.

Column: BST-53-02-BST20253007.nxml-Table_1-Unnamed_5
Genes (15): SNF8, CHMP5, CHMP7, HGS, VTA1, PDCD6IP, PTPN23, VPS36, VPS28, TSG101, CHMP6, VPS25, IST1, USP8, CHMP3
